Paper: PMC7587799
Gene lists read by software from the paper's tables and supplementary files (Rummagene). Names were converted to human gene symbols, whatever the organism studied; row order is not kept.

Column: mmc4.xlsx-Primers-Table2_Primer_information_of_target_genes
Caption: Supplementary Table S4
Genes (8): ESR1, LPIN1, HPRT1, PLPP4, AGPAT2, GAPDH, DGKE, PDE10A
